Paper: PMC11234429
Gene lists read by software from the paper's tables and supplementary files (Rummagene). Names were converted to human gene symbols, whatever the organism studied; row order is not kept.

Column: ADVS-11-2400879-s001.pdf-6-H; ADVS-11-2400879-s001.pdf-7-Atom; ADVS-11-2400879-s001.pdf-15-H; ADVS-11-2400879-s001.pdf-16-Atom
Genes (5): H1-5, H1-3, H1-4, H1-1, H1-2
